Paper: PMC3872145
Gene lists read by software from the paper's tables and supplementary files (Rummagene). Names were converted to human gene symbols, whatever the organism studied; row order is not kept.

Column: ijn-9-129.nxml--Formulation
Caption: size, zeta potential, %EE, and %DL for all the prepared formulations are shown in **Table 2**  Mean particle size, zeta potential, percent entrapment efficiency, and percent drug loading measurements for all formulationsF1F2F3F4F5F6F7F8F9F10F11
Genes (9): ATP5PF, F10, F11, F2, F3, F5, F7, F8, F9
